Paper: PMC13625249
Gene lists read by software from the paper's tables and supplementary files (Rummagene). Names were converted to human gene symbols, whatever the organism studied; row order is not kept.

Column: 12985_2026_3229_MOESM2_ESM.xlsx-Sheet1-Table_S1_The_primers_used_in_this_study
Genes (7): ALKBH5, CARM1, FTO, METTL14, METTL3, RPLP0, WTAP

Column: 12985_2026_3229_MOESM4_ESM.xlsx-Sheet1-Gene_symbol
Genes (51): AASDHPPT, ANAPC16, ANKRD35, ARHGEF15, BARHL2, BEX3, C1orf141, CACNA1F, CCDC42, CCN4, CDCA4, CGB5, CKAP4, EIF4EBP1, F2R, FAM20C, FCAR, GMFG, GPC1, H1-2, H1-3, H1-4, H1-5, H2AC8, H2BC10, H3C2, H4C1, H4C4, IGFBP3, IL23R, ITIH1, KCNQ2, KRT81, LBP, MOBP, MUC3A, MUC5AC, ODF4, OR5AU1, QPCT, RAC2, S100A2, SCN4A, SDC1, SERPINB7, SERPINE1, SLC25A5, SUMO3, TRIM72, TTYH3, WFIKKN2
